Paper: PMC12264293
Source: Rummagene, which extracts columns of genes from supplementary tables. Genes are given as human symbols even where the study used another organism, and not in the table's order.

Column: 41598_2025_Article_11626.nxml-Table_4-Function; 41598_2025_Article_11626.nxml-Table_10-Benchmark
Genes (5): ATP5PF, F7, F10, F9, F8
